Paper: PMC8664937
Source: Rummagene, which extracts columns of genes from supplementary tables. Genes are given as human symbols even where the study used another organism, and not in the table's order.

Column: 41467_2021_27499_MOESM5_ESM.xlsx-Sheet1-Supplementary_Data_3_Transcription_factors_predicted_by_TRANSFAC_to_bind_between_-5000_bp_and_100_bp_of_Ccl2_gene
Caption: to +100 bp (transcription start site of Ccl2 is at position +1) (Supplementary Data **3**)  Supplementary Data 3
Genes (406): AHR AIRE ALX1 ALX3 ALX4 ARGFX ARID3A ARNT ARX ASCL1 ASCL2 ATF2 ATF4 ATOH1 BACH1 BACH2 BARX1 BARX2 BATF BATF3 BCL3 BCL6 BCL6B BHLHA15 BPTF BRCA1 BSX CDX1 CDX2 CDX4 CEBPA CEBPB CEBPD CEBPE CEBPG CRX CUX1 DBP DBX1 DBX2 DLX1 DLX2 DLX3 DLX4 DLX5 DLX6 DMBX1 DPRX DRGX EHF ELF1 ELF2 ELF3 ELF4 ELF5 ELK1 ELK3 ELK4 EMX1 EMX2 EN1 EN2 ERF ERG ESR1 ESR2 ESX1 ETS1 ETS2 ETV1 ETV2 ETV3 ETV4 ETV5 ETV6 ETV7 EVX1 EVX2 FEV FLI1 FOS FOSB FOSL1 FOSL2 FOXA1 FOXA2 FOXA3 FOXB1 FOXC1 FOXC2 FOXD1 FOXD2 FOXD3 FOXE1 FOXF1 FOXF2 FOXG1 FOXH1 FOXI1 FOXJ1 FOXJ2 FOXJ3 FOXK1 FOXK2 FOXL1 FOXL2 FOXM1 FOXO1 FOXO3 FOXO4 FOXP1 FOXP2 FOXP3 FOXQ1 FOXR2 GABPA GABPB1 GBX1 GBX2 GLI1 GLI2 GLI3 GLIS1 GLIS2 GLIS3 GSC GSC2 GSX1 GSX2 HBP1 HESX1 HIC1 HLF HLTF HMGA1 HMGA2 HMX1 HMX2 HOXA1 HOXA10 HOXA11 HOXA13 HOXA2 HOXA3 HOXA4 HOXA5 HOXA6 HOXA7 HOXA9 HOXB1 HOXB2 HOXB3 HOXB4 HOXB5 HOXB6 HOXB7 HOXB8 HOXB9 HOXC10 HOXC11 HOXC12 HOXC13 HOXC4 HOXC5 HOXC9 HOXD1 HOXD10 HOXD11 HOXD12 HOXD13 HOXD3 HOXD4 HOXD8 HOXD9 IKZF1 ING4 ISL1 ISL2 ISX JDP2 JUN JUNB JUND KLF17 KLF6 LBX1 LBX2 LHX1 LHX2 LHX3 LHX4 LHX5 LHX6 LHX8 LHX9 LMX1A LMX1B LYL1 MAF MAFA MAFB MAFF MAFG MAFK MAZ MEIS1 MEOX1 MEOX2 MIXL1 MNX1 MSX1 MSX2 MYBL1 MYBL2 MYOG MZF1 NEUROD1 NEUROG2 NFAT5 NFATC1 NFATC2 NFATC3 NFATC4 NFE2 NFE2L1 NFE2L2 NFE2L3 NFIA NFIB NFIC NFIL3 NFIX NFKB1 NFKB2 NHLH1 NHLH2 NKX1-1 NKX1-2 NKX2-1 NKX2-2 NKX2-3 NKX2-4 NKX2-5 NKX2-8 NKX3-1 NKX3-2 NKX6-1 NKX6-2 NKX6-3 NOTO NR1H2 NR1H3 NR1H4 NR1I2 NR1I3 NR2C2 NR2F1 NR2F2 NRF1 NRL OLIG2 ONECUT1 ONECUT2 OTP OTX1 OTX2 PAX4 PAX6 PAX7 PBX1 PBX2 PBX3 PDX1 PHOX2A PHOX2B PITX1 PITX2 PITX3 POU1F1 POU2AF1 POU2F1 POU2F2 POU2F3 POU3F1 POU3F2 POU3F3 POU3F4 POU4F1 POU4F2 POU4F3 POU5F1 POU5F1B POU6F1 POU6F2 PPARG PROP1 PRRX1 PRRX2 PTF1A RARA RARB RARG RAX RAX2 RBPJ REL RELA RELB REST RFX1 RFX2 RFX3 RFX4 RFX5 RFXANK RFXAP RHOXF1 RHOXF2 RORB RREB1 RXRA RXRB SATB1 SHOX SHOX2 SIX3 SKOR1 SKOR2 SMAD1 SMAD2 SMAD3 SMAD4 SMAD5 SMAD6 SMAD7 SMAD9 SOX1 SOX10 SOX11 SOX12 SOX13 SOX14 SOX15 SOX17 SOX18 SOX2 SOX21 SOX3 SOX30 SOX4 SOX5 SOX6 SOX7 SOX8 SOX9 SPDEF SPI1 SPIB SPIC SREBF1 SREBF2 SRY STAT1 STAT2 STAT3 STAT4 STAT5A STAT5B STAT6 TAL1 TBP TBX5 TCF12 TEAD1 TEAD2 TEAD3 TEAD4 TEF TFAP2A TFAP2B TFAP2C TFAP2E TFAP4 THRA THRB TLX2 TP53 TP63 TP73 TWIST1 UNCX VAX1 VAX2 VENTX VSX1 VSX2 ZBTB18 ZBTB42 ZBTB7A ZBTB7B ZBTB7C ZIC1 ZIC2 ZIC3 ZNF333 ZNF384
